Paper: PMC9920113
Gene lists read by software from the paper's tables and supplementary files (Rummagene). Names were converted to human gene symbols, whatever the organism studied; row order is not kept.

Column: molecules-28-01192.nxml--Receptors
Caption: extremely varied affinity to G protein-coupled membrane receptors, including cannabinoid receptors (CB1 and CB2) (**Table 1**)  The affinity of phytocannabinoids for G protein-coupled receptors [30,34,38,39]CBGCB1CB2GPR18GPR55TRPV1TRPV2TRPM8TRPA15-HT1Aα2-ARPPARγ
Genes (8): CNR1, CNR2, GPR18, GPR55, TRPA1, TRPM8, TRPV1, TRPV2
